Gene lists read by software from the paper's tables and supplementary files (Rummagene). Names were converted to human gene symbols, whatever the organism studied; row order is not kept.

Genes (19): ABCB11, ABCB4, ABCC3, ABCC4, SLC10A1, SLC10A2, SLC19A2, SLC19A3, SLC22A12, SLC22A7, SLC22A9, SLC29A1, SLC29A2, SLC47A1, SLC47A2, SLCO1A2, SLCO1B1, SLCO1B3, SLCO4C1
Column: v1.xml-Table_VI-Transporter_Type

Paper: PMC7478332
